Source: Rummagene, which extracts columns of genes from supplementary tables. Genes are given as human symbols even where the study used another organism, and not in the table's order.

Genes (1539): PGGT1B, ZCCHC13, PCDHA1, DXO, ZIC4, MUCL3, LDAF1, RIPOR2, OSBPL9, RPL10A, PTP4A3, IGF2, ADAM19, RCAN3, TBX5, OBSL1, INTS6L, OGDHL, CABP1, ERGIC1, PRCD, ZNF705A, MATN3, UGP2, PCK2, CFAP276, RPL17, MTARC2, NPHP3, FHL2, GTF2B, RING1, MDFIC, TMBIM1, PTK7, RNF39, TIMP1, PROM1, GLB1L, TOLLIP, PACSIN1, CUX1, CITED4, PRR15, ZMYND10, FAM180A, IGFLR1, ALX4, CHN2, GLCE, EFEMP2, GABRA1, TRIM26, H3C11, CIMIP2C, TET2, ARHGEF2, YWHAZ, SYNPR, NID2, WTAP, AMPD2, DRGX, ADAM12, ABHD18, PARD6A, FXYD7, USP44, TMEM87A, H4C1, PPP1R10, BSX, IGF2BP3, LONRF1, RUBCNL, ACAA1, POGLUT3, TRIOBP, C6orf141, ISLR2, NEFH, MKNK1, MICA, FUCA1, PCP4, BCL2, NRXN1, NAV2, STOX2, GREB1, NOL9, MFSD1, PCDHGB2, KCNC4, POU2AF1, PDZD9, WHR1, DTX1, SLFN12, TGFB2, IFT46, TCF4, SPOCK2, TATDN2, LIMCH1, HAAO, TESPA1, CEBPZOS, RAB33B, PSMD5, C1orf94, HYAL2, AVEN, ZNF296, YBX2, RRAD, CD109, CHST8, TP53INP1, NOTCH4, PCDHGA2, PEX5, C18orf32, TKTL1, CARHSP1, STK32B, ANKDD1A, PNKD, RUNX3, GADD45B, VAX1, BATF, DGKZ, TLR5, PPM1M, FZD2, BORCS7, ZC2HC1C, OOEP, ABLIM1, HOPX, TRIL, SMS, HHAT, PODN, CCNI2, KLLN, PDK4, DAZAP1, FHIP1A, ADGRD1, CLCN4, GNPNAT1, ERMN, PEG10, ZMYND12, RASSF10, ADA, SMIM1, ZNF860, ADAMTSL4, SHFL, EFEMP1, SIRAL2, RBCK1, DHRS4L2, FAM217B, UPB1, VENTX, CFLAR, C11orf52, PADI2, PHLDB3, PLEKHA7, SLC61A1, KIAA1210, GPRASP3, NR2C1, SHF, RASGRP2, MCF2L2, MAP3K8, PDE8A, TCEAL3, CAMKV, NINJ2, PRKCZ, SCHIP1, PCDHGA9, NBL1, DBX2, CA12, XKR9, ATL3, ELAVL4, PGAP2, CCDC185, BGN, OXCT1, EIF4G1, SLC25A45, NAV1, THBS3, FOXJ3, DNAJC11, ESRRG, NEFM, BTN3A2, SLC22A5, PRDM8, NFATC4, EBAG9, CNTROB, SLC22A12, SALL3, MICB, KCNA6, H4C4, B4GALT1, POLE2, GRAMD4, DSTN, SH3RF2, STEAP2, ADRA1A, KLF5, ADORA3, SYNGAP1, NTSR2, CEP112, GALNT16, FLT3LG, COL4A4, HLA-G, MIDN, SPATS1, MAK, NEUROD2, HEBP1, LRRC27, PLAU, COL22A1, SLC39A8, LMF1, LTBR, D2HGDH, RFX6, FBXO30, ZFP64, CLN8, PPP1R9A, TMEM272, PCDHGC3, GATA3, S1PR3, KALRN, THPO, LIMS2, RIMBP2, LAIR1, C11orf87, CDK18, GNAS, MTUS1, AMMECR1, ARMCX5-GPRASP2, AHNAK2, ANXA4, ADAR, UPP1, KSR1, ARHGAP25, RALGPS2, LACC1, PLCXD2, EXOC3L1, NMUR1, SDK1, GLT8D2, PRKACB, TOP1MT, DCTD, COXFA4L2, SYTL2, CRP, STK3, PHACTR2, TNXB, BLCAP, RARG, MAP7, RBP1, OSBPL1A, MRPL53, DCAF4L2, STAU2, MAP3K9, KCNE4, IFNGR2, ARHGEF4, ZNF69, MYH2, PCDHGA1, BLOC1S1, CHCHD10, SIK3, OXGR1, LBX2, LACTB2, ZEB2, YAF2, CGNL1, DUSP1, LDHA, GRIK2, RASAL1, B3GALT4, DCC, ZNF518A, MAFF, RPL17-C18orf32, MOGAT1, TCF7, FOXL2, ERICH6B, REPIN1, GPR17, TNFRSF1B, PCDHGB1, GRM7, BCAR1, JHY, PRRT1, TMEM26, SLC44A4, PKP1, PPP1R16B, VGLL4, VARS2, ADGRB1, PCDHGA11, FBLN2, TRIM27, ACADM, ELOVL3, RXRB, ACSS3, COPS9, NBR1, G0S2, EMILIN3, FLOT1, ALDH1A3, PTK2B, PHF1, SFRP1, INPP5D, CCNP, TRPC6, NRSN1, OPRM1, LNX2, KDM2B, PSEN2, HSF4, GIPR, HLA-B, MICOS10-NBL1, GALNT3, URGCP-MRPS24, SYCP2L, RAD17, SLC25A20, ARR3, RTBDN, LYNX1, DYDC2, KLHL35, SLC24A4, KIFC1, POLR2D, CNNM4, HDAC10, FXYD1, AMOTL1, REG4, GFOD1, PSMG2, ERICH6, NKIRAS2, FBRSL1, GABPB2, TERB1, SPMAP2L, DNMT3A, CHRD, SRPK3, ABRACL, ACSL6, UBE2E1, TACSTD2, CCDC63, TMUB1, CCDC160, CIMAP1D, LATS2, PARP15, TRPC7, PCDHGB7, CSPP1, EDC4, GRIN2B, LTB, CDKN1C, GPRC5B, ACAT1, OR2B11, PSMB10, PLCD1, FMNL1, FEZF2, RFX4, GMDS, SKIDA1, BCL6, CCDC62, IRF5, TCF12, TCN2, PDE4DIP, FBN1, RPRM, AADAT, FUCA2, RFTN1, CCDC17, PSTPIP2, FBXO6, TBR1, PLAGL1, WDFY4, SERPINA12, MYT1, BTBD6, NRXN3, PDE4A, VHL, SEPTIN6, SP5, GBE1, RNASE4, SERF2, SNX33, VSIR, SGCE, ALDH1A2, ZNF704, HERC3, MMAA, ACSF2, DKK3, B4GALT2, FBXO17, LPCAT1, GANC, STMN1, HLA-E, CBR1, DENND2D, LHCGR, IL18R1, ZNF532, PPP1R18, RHBDF2, GTF2A1L, ESR2, CIITA, GPR12, DRC4, SEMA5B, CEP85, TSPO, GPR75-ASB3, KY, PELI3, PARP1, LHX9, TDRD6, ADORA1, BCAR3, SPTB, HOXA11, SPG11, GHDC, H3C4, TMED7-TICAM2, NAGLU, EZR, MGAT1, WNT10A, ITGA4, CREM, ARHGAP36, GMPR, RNF216, TCEA2, CBX2, FSTL4, KAZALD1, MAB21L1, TPM4, TUBA4A, CCDC88B, ALPL, FOXP1, CYP1A1, AGAP1, RAB37, NAP1L5, GPR143, FKBP9, HLA-DMA, AVPI1, SATB2, MFSD8, HBQ1, GSDME, DGLUCY, NEUROG1, ARHGEF25, PCBD1, SCRN1, VMO1, ERVMER34-1, DPP4, PLA2G7, PYGL, NTM, SLC43A3, OPCML, CELF2, TCEA3, FXYD6-FXYD2, DNAJC22, TDRKH, TMEM51, IFFO1, GPR37L1, HOXD1, SEMA6D, ZNF620, NMNAT3, LGALS1, PRDM5, CPNE6, HTATIP2, GALT, PCDHGA7, ITGA6, C1QTNF2, HAND2, SPECC1, NIPSNAP3B, CD38, SRC, EIF4EBP3, HNRNPF, RPL39L, FZD4, SYCP2, ARHGAP29, GALNT14, TRAK2, CAVIN1, IGF2R, ADGRG1, SLC25A13, NDRG2, GNL1, H3C1, CUL7, SWAP70, MFNG, FBLN5, NR2F2, NBEA, PHLDA2, LAYN, GALM, AK8, TAS1R1, EHMT2, KCNS3, TGFBI, SYNE1, SCO2, AOX1, NEU4, ALS2CL, NR5A2, STON1-GTF2A1L, GNG4, CFAP100, MAP1LC3B2, ULBP1, GORASP2, CASQ1, RGMA, ZBTB22, ZBTB37, XAF1, GAMT, CRYBA2, KHDC1, PCDHGA3, RAB41, MTHFS, DLX5, PCDHGB3, KCP, RIOK2, ZKSCAN7, MUC4, TGM2, CHAC1, MYEF2, FAM110A, MAZ, ATP11A, IL17RB, SLC40A1, TGFB1I1, XPNPEP1, LPGAT1, HAUS7, AKAP10, SLC10A5, SORL1, LOX, PTPN14, TUFT1, CACNA1C, EPB41, TPM2, GALNT11, NANP, KCNIP2, LRIG3, TEX26, ADCYAP1, PRELID3A, RNF123, FAM124B, SH3TC1, CPNE8, MKS1, RNF135, SLMAP, FMN1, ZNF331, CSGALNACT1, KCNQ1, HAS3, HDAC11, PAPSS2, PCDHGC4, CYFIP1, NEMP1, SIX6, GCH1, KDM3B, SAMD11, TMIGD3, MCM2, ARL4A, SHOX2, TMSB4X, USP43, EPSTI1, SKAP2, FADS1, ZGPAT, STMND1, GPRASP1, SEMA4G, ARX, PCDHA8, RNASET2, KLC2, SLC41A3, SPACA4, VSTM5, VARS1, ZNF492, STK38L, NRP2, SQOR, CYYR1, MYO3A, LMNA, SPIRE1, ARSA, CPPED1, KCNAB3, C15orf62, ADAMTS19, WWTR1, TBX2, MAP3K20, HSPA1B, ZNF814, FAS, VWCE, FGFR4, PCDHGA12, CLEC11A, CASP6, POU2AF3, GDNF, HORMAD2, FEZF1, COL9A1, ARHGEF28, SNTA1, PCDHGA4, RANBP17, PON3, PARP14, BMP7, TGIF2, CHDH, UHMK1, DIAPH2, ITPR2, MBP, ARHGAP22, CDC42EP3, SLC16A14, HNMT, TDRP, FAR2, CCDC178, KLK10, APH1B, CD2AP, CCN2, ZNF385B, IMPACT, C4BPA, BRF1, NSUN5, MAP3K11, SLC12A4, C6orf47, U2AF1L4, ABCC3, RPP25, NEUROG3, EGR2, RMDN1, CNTN2, EGLN3, DRC1, ZFP36L1, MCOLN3, TTC7A, IGF2BP1, RAD50, RANBP3, EHBP1L1, ACSS1, CHRNE, HLA-A, FRMD4A, PRSS50, PROCA1, ADAMTS17, SPTBN4, RPS6KA2, FFAR4, ACYP1, IQCJ-SCHIP1, PAMR1, TDRD1, SIPA1, TAB2, SPECC1L, LRRC32, FAM53B, SYT6, CLCF1, KLHDC8A, MTX1, BCL2L10, PITX1, MINDY4, RTN2, DMC1, TRIM45, TP53I13, MCFD2, RIN2, PNMT, KIF6, NEUROD6, SPON1, TGFBR3, SPACA9, CFAP90, NAGS, BCAT1, CCDC88C, KIAA1671, POPDC3, CCN1, LRRC36, OCLN, MSC, CRIP3, PCDHGA6, TMEM185B, SULT4A1, TRMT9B, USP7, PMEPA1, TPBG, ABHD3, TCL1A, MTARC1, B3GNT5, CFAP61, ACOT7, TAGLN2, BAIAP3, SNRPF, MATR3, PCDHGA5, CPED1, CHP1, SYK, ZDHHC1, ETV7, TAPBP, USP4, HSBP1, PBX2, CXCR4, CASP8, ADAP1, ARG2, C2CD2, ART5, RRAS2, GTF2H4, TYMP, ZFAND4, RNF207, SDC4, LIN7A, PARVA, PABPC3, VGLL3, OLFML2A, DLEC1, KCNK2, CEP15, CADM3, FSCN1, RBM20, QTMAN, TPPP3, PIP4K2C, RYR1, EVA1C, ZDHHC12, TLL1, ALDH1L1, MDK, ANKHD1-EIF4EBP3, PANK4, MRPS24, CORIN, DAXX, HCFC1, PTH2R, RGS12, DERL3, BTBD18, HNRNPH2, GLA, RIN1, ITGA3, IBTK, KCNK10, PTBP2, NEIL1, COL4A1, PLAAT1, GALC, FXR1, PTGR2, C9orf40, CEP85L, ACD, ATP1A1, MYRIP, NKAPL, HPSE2, PPFIA3, SESN3, HLX, ASB4, PKIB, ADAMTS9, LOXL3, COL9A3, DHRS7C, SLC12A6, DLGAP2, F3, TRPV4, DYNLL1, PLTP, IER3, GFI1, TNS3, KCNJ3, DIP2C, SLCO3A1, IRF8, GULP1, MT3, HLA-DPB1, CLEC2D, SUMO4, CCDC122, CLDN1, DENND2C, ARID5B, BMP8B, SLC6A4, PCDHA3, ANKLE1, CRISPLD2, GPR63, DCAF4, MSX1, ETV4, ALDOA, MEGF10, GPR78, CAST, SNX31, HLA-DMB, DPPA5, ALDH7A1, MCM7, SLFN11, RASSF1, BLVRB, B4GALNT4, WDR33, COCH, TOM1L1, SNX22, GLIPR1L1, CRYGN, NBPF10, GCFC2, CDC14B, BFSP1, DEDD2, HAMP, DNAH3, DNAJC17, TNFRSF11B, SLC45A3, FOXL2NB, PCDHGB5, PDGFD, NTRK1, KLHL14, TVP23C-CDRT4, TAF1, IRAK2, PPCS, HELT, TSSK3, CIART, KCNJ1, CAPS2, ARNT2, AR, TIPE1, TUBB2A, SLC13A5, GPR137B, FGFRL1, TPD52, SKOR1, COL11A2, MGST2, NAXD, SYN1, ZNF354A, PCDHA6, ITGBL1, RUNX1, CRABP2, PCSK2, PITX3, ANKRD9, CAMK4, SPTBN1, LY6H, ATF7IP2, DCPS, MSRB3, CDH3, LEF1, NBPF9, GABRB1, NUP93, APOA1, MT1X, EFCAB13, SP9, ERBB2, ANXA2R, PCDHA7, TRH, SPAG1, SPOCK1, FAM228A, LTF, USP2, HRAS, CYGB, RBM24, TUBA8, TVP23C, H4C13, PRKD2, KCTD19, OAS2, CHRM5, CCL28, CARD10, TMEM63A, F13A1, HLA-DRB1, RGS16, GSE1, KIAA0040, TNK1, OLFML3, MYL12A, SIAH3, H3C8, SLC38A1, CXCR2, UNC45A, BHLHE40, HMGN3, FEZ2, EMX1, B3GALNT1, LYPD6, MRPL2, PCDHGB4, NCAM1, LZTS2, ISYNA1, HMGN5, NME2, CSRP1, PRIMA1, SPAG6, OSBPL10, SLC25A34, COL4A3, DKK1, PLAUR, CLDN18, CLUH, PCDHB12, AXL, NPM2, PLS1, C2CD4A, PLA2G2C, ZDHHC24, THRB, CATSPER4, ZNF264, PIGS, GIT1, CCDC142, CX3CL1, LY6K, RAB38, RAB27B, NKX2-5, GFY, HAPLN4, OSR1, RAD51C, LHX1, ELAPOR1, NT5E, RGS7, HEXB, SACK1E, SFRP2, GABBR1, GRP, ANG, USP6NL, TMEM150C, PCDHGB6, ZBTB9, EMILIN1, GAS2L3, SLC6A1, LTBP4, DENND1C, TRIM14, NPY2R, PCDHGA10, HOXA9, SCUBE2, BRD2, MARCHF1, LMO3, SLC17A8, TNFRSF19, MSLN, NEU1, SACK1D, PDZRN4, GRB10, NT5C, PAK6, EXD1, CSNK1E, PRRC2A, PYCARD, FOXN3, NRN1, MT1M, USH1G, ADM, ZSCAN1, ENTPD3, GPER1, CA5B, INS-IGF2, MOXD1, FASTK, CABCOCO1, IQSEC1, ZIC1, FAM107B, CXCL12, GTF2A1, TTC12, KCNV1, SYNGR3, STPG1, USP10, FXYD3, PRLR, MCCD1, EFCAB7, PHYKPL, SPATA6L, KCNU1, KIF25, FGFR2, CFAP20DC, RNF2, PHKA2, PLD1, CASKIN2, FAM169A, POLR1D, GABRB2, EPPK1, CD81, TM4SF1, FBXO27, MTMR11, NBPF20, PCSK1, PAM, PDE4D, RAB3IP, PYGO1, DDIT4L, MATCAP1, TJP1, AK4, PEX10, LYSMD4, SLC35G2, ESR1, SH3BGRL, COA7, MST1, OSGIN2, SGMS2, HTR4, MOCOS, TGFBR2, PRKG2, MCUB, GCLC, SLC6A15, RTL9, SLC11A2, DYDC1, NNAT, SLC29A1, MYADM, DARS1, LYPD1, DENND2B, DNAI2, SHROOM3, FCHSD1, KRT19, PPP2R2B, TPK1, MMP28, GALR1, LDHD, ZNF589, L3MBTL1, AMER3, VWA7, CABLES1, NEK9, SYT2, UCHL1, DHRS4, SLC67A1, ABI1, PACSIN3, PCDHB11, RHOH, ADARB2, SORBS3, RNLS, ARHGAP24, P4HA2, SLCO5A1, GPX3, PAX6, GPRC5A, CBS, DNHD1, BIRC3, PNMA8B, ZEB1, TICAM2, OGT, ACTC1, FGR, HDDC3, GASK1A, DOK1, C1QTNF12, CYSTM1, PRDM1, RPL36A-HNRNPH2, LOXL1, NXPH1, FSCN2, PLLP, KIFC3, STK39, RHBG, RCSD1, TNFSF4, NR4A1, PGPEP1, OXTR, TXNRD1, DNASE1L2, CFB, LMX1A, GLTPD2, THY1, PLIN5, NPPB, GPR75, CLU, ZNF396, CDH23, RAPGEF3, CAMKK2, MYD88, CYP4X1, PDLIM2, TRIM15, PRR36, FABP3, BRAF, LRRC34, CD40LG, KCNK15, INHA, LIN28A, RBFOX1, KANK3, SPMIP4, RBP7, NFKBIZ, EML2, PDK1, WNT3, CCN5, RGS9, FXYD6, SYN3, TMEM168, NME1-NME2, PEMT, UBXN10, ARPP19, PICK1, KISS1R, TRAM2, TENT5D, HLTF, TP53I3, NFIX, PCDHA2, LIMK1, SETD9, AFF3, SIAH1, NXPH3, MARVELD2, CAVIN3, CAPN2, COPS5, MSN, TUBA4B, CCND2, GAB3, SPACA6, PCDHA4, CHST15, STAP2, ARC, NSMCE4A, SETBP1, DLX1, PLEC, C6orf136, MTSS1, TRIM39, EPHX2, HMGA1, AKAP1, LRAT, CCDC24, ALKAL2, MEIS1, CCR2, RBM8A, MCF2L, SEPTIN8, TGIF1, MECOM, LIME1, PTPRN2, GAPDHS, CHAD, SEMA6B, CARD19, MT1F, CA8, CCRL2, CDKL2, MEST, INPP5F, SMTN, BLID, ADAM29, GGACT, PGBD2, RNF17, NECAB3, GPT, ALG1, HFE, GNA12, OTOP2, VEPH1, HPDL, TCF24, TUB, RGL2, ACADS, DENND1B, IL27RA, MAL, C17orf107, GLIS3, NPM1, NKX2-8, FAM228B, TMEM106A, GATA4, DEPTOR, TLE2, ARPP21, ACTN3, PCDHGA8, PYY, ST20-MTHFS, CLIP4, C5orf58, HDAC4, TRAF5, PRDM16, ULBP3, SLC9B2, BEND4, HSD11B2, TET1, WNT5A, MIDEAS, STRADB, CRNKL1, PFKP, RAB34, ST7, TEF, SLC39A14, IRF7, CTDSP1, PMP22, AIFM2, CPEB1, CHLSN, GCNT1, APP, INSRR, RIIAD1, GSX2, NUDT16, PES1, NQO2, C1orf216, IRAG1, NOL3, ADAM33, ADNP2, GREB1L, PTEN, KHDRBS3, AHRR, MYCBPAP, CAV1, GATM, TXNDC15, ARK2C, NRN1L, TEX14, HES5, RGS20, GPR19, VAX2, CLVS2, FKBP11, DBNDD1, QNG1, TEX28, LHX6, NIBAN1, SYNM, PLEKHG5, HOXD12, PAX9, DDR1, GLB1L3, COL13A1, RBFOX2, SH2D4A, TNFSF13B, THBS1, MCMDC2, LPL, VANGL2, SULF1, EYA4, VIM, SND1, TGIF2-RAB5IF, ACTA2, GAREM1, SCLY, PCDHA5, ARSG, CHI3L1, TAMALIN, CLSTN1, TRAPPC1, DHX36, EMX2, FOXK1, LGALS3, SPON2, COL9A2, TRIM36, C1orf141, FAIM, GNMT, ODAD1, A4GALT, EID3, ANO1, MNMIP1, USH1C, ZNF662, C1orf74, SEC31B, NEK5, OTX1, ZIC2, GMPPA, WDR86, IRF4, CYB5R1, ELL3, RPL23A
Column: 401_2018_1821_MOESM8_ESM.xlsx-ChAMP_DHMR_Gene_List-DHMR_region_gene_list_ChAMP_Analysis_IDH1_mt_vs_IDH1_wt
Caption: Supplementary material 8 (XLSX 873 kb)

Genes (688): ERC2, SSTR2, HOXB2, CALB1, SEMA3D, DISP3, KIF23, MYORG, HYCC1, ITGA1, ITGA7, CYP4X1, GPR65, LHFPL1, HES1, ITGA2, CRTAC1, SNAP25, CHGB, ASPM, EGR3, VIM, ARSJ, SELL, CXCL11, IGFBP2, HOXA1, CDKN2C, CTHRC1, QNG1, MIPOL1, CPVL, NRG3, SPRY4, NEFL, SOCS3, ADAM12, GABRG1, STOX1, KCNE4, HOXA6, PTGDS, H3C7, DUSP10, MX1, RPS6KA6, MKX, PROM1, HOXA4, TWSG1, NKD1, USP54, SPHKAP, TMEM51, HOPX, C1QL1, H3C8, TPM4, ARHGAP18, DNM3, GPR158, CBR1, SOD2, GDF15, PYGL, SOX8, PARM1, LHFPL4, BEX1, SHCBP1, GPR3, FMOD, BUB1, SULT1C4, BMP2, CXXC4, ADGRB1, AMOT, ENPP5, RAPGEF4, CALU, LAMA2, EYA1, NIBAN1, IL13RA2, FKBP9, MYBL2, SOCS1, GRM5, FLRT1, SPRY1, FAIM2, E2F7, COL1A2, ZNF676, SSTR1, SMYD2, CD101, CD44, MEDAG, PID1, VRK2, ASCL1, PPFIBP1, TCF7L2, ANXA5, THRA, TENT5A, BTBD8, RASGRP3, VSTM2A, BTBD17, GABRG2, TC2N, CDKN3, MAP3K20, ZDHHC22, OCIAD2, PDGFA, CENPI, FLNC, PARPBP, ANXA1, KLHL4, UCP2, KLRC3, ENO1, ETNPPL, SLC8A2, LITAF, NXPH1, HSPB6, ATCAY, CDC20, KIAA0513, CNGA3, DSCAML1, SFRP2, PLAU, PLPPR1, NAP1L5, APLN, SPTBN2, PRLHR, GRID1, TNC, NUP210, GABBR2, SORCS3, RGS9, ADAMDEC1, MYO1B, ANTXR2, LEF1, PTX3, CDH19, CDK6, SHISA7, TSPYL2, STC1, TGFBI, VEGFA, PCDH11Y, CCDC80, SEC31B, MT1A, HPSE2, TMEFF2, GRIN1, EMILIN2, GRIK4, GBP1, ZNF804A, NAP1L3, SLC16A10, ST8SIA3, PPCS, ARRDC4, TUSC3, USP43, NCR3LG1, FZD6, STAC, CCDC178, NRP1, SLC10A4, WASF1, SLC2A10, CDCA2, LAMC1, SACK1D, GALNT13, GABRD, H3C6, RAB34, IGFBP5, RUBCNL, TUBB6, IGFBP3, ZNF208, MET, HLF, MBNL3, HJURP, FBXO17, GNG12, PRPS2, GPR82, TENM1, IQGAP1, ONECUT1, KLRC2, AHR, POGLUT3, PLAT, PLBD1, MMP19, CMTM5, TCEAL2, TRANK1, IFI44, CD63, PDE8B, PTCHD1, RBP1, DUSP6, NSUN7, GADD45A, ADRA1A, H4C4, CNTNAP2, HOXD9, FAR2, EXO1, KCNIP3, GAP43, PDE1C, GRIN2A, TMTC2, PRKG2, TFRC, NCAPG, HOXD13, FBXL16, FAM20C, SPOCD1, F11R, DPP4, TSTD1, RNASE2, DPP10, TGFB2, SLIT1, PCSK5, LTF, MAOB, CASP4, RNF135, ACAA2, LDHA, GBP2, LGALS3, TYMS, PCSK2, MRC2, CEP126, ATP1A3, IFI30, ADGRE1, CPNE5, GLIPR1, CD163, HOXA5, SCG3, ALCAM, CALCRL, EYA4, ZC3H12B, MYO16, CACNG2, BMP5, CEP112, PARP12, RTN1, KRABD1, NEBL, ANGPT2, RFC2, ARHGAP11B, CDHR1, ADCY2, ADM, GDPD1, SPRY2, LOX, HOXD10, VSTM2B, ARL3, GINS1, SRPX2, AVIL, CTSK, CRISPLD1, UST, INA, PCDH11X, GPX8, ARPP21, SPP1, CKMT1B, ARAP3, LGALS8, FSTL5, HRH1, GLRA3, CHL1, PABPC5, NAMPT, NECAB2, RGS16, FCGBP, NRSN1, KDELR2, MSN, NDC80, TNFAIP6, BACE2, CENPE, ATOH8, KCNB1, HSF2BP, PLPP4, GNAL, CCL3L3, EYA2, TNFRSF19, CXCL10, ST8SIA5, SH3GL2, KHDRBS2, GDAP1L1, RGS22, TMT1B, FNDC3B, SLC43A3, REPS2, SLC1A1, SLC25A20, S100A9, POSTN, CXCR4, STK32B, TOX3, POLE2, GSAP, ADGRE2, DNAJC12, CRB1, IQGAP2, GCLM, IL1RAP, MOXD1, NR2E1, FREM3, CABLES1, TNR, ALOX5AP, CDK2, SHD, CHI3L1, HK2, CXCL8, H2BC14, MLIP, SHOX2, CKAP2L, WEE1, F3, PHACTR3, SOX6, AQP9, NETO1, PCOLCE2, ABCC3, ACSS3, NYAP2, TRAF5, COL5A2, JPH3, FZD7, UNC79, OSMR, CDCA7L, CRLF1, ABCC8, TPX2, MELK, NAP1L2, SEL1L3, AJAP1, VLDLR, PLCB1, FLNA, EPHB1, FABP7, PDPN, H2AC13, REEP6, CCNB1, OSBPL3, CNNM1, FPR3, EFEMP2, DACH2, MDGA2, KLHDC8A, SCN3B, PPP1R1A, P2RY1, GNAO1, DPYD, PPP4R4, ALDOC, NTNG1, SMOC1, PAIP2B, NCAM2, MDK, SCRT1, GREB1L, PIPOX, SGSM1, GNG5, ENPEP, TBX15, CMYA5, TIMP1, SRRM4, RGR, MS4A6A, STEAP2, CDH20, RPS6KA5, RPRM, CA10, FAM114A1, KCNJ10, C1R, VIPR2, ECHDC2, GRIA2, DCBLD2, H4C13, COL4A1, SMC4, GPR17, BHLHE40, DYNLT3, SUSD5, FGF12, IGF2BP3, RUNDC3A, SLC11A1, NKAIN4, RELN, SAMD9L, TOM1L1, DEPDC1, CLEC5A, NNMT, CPPED1, FGF14, OIP5, GSTT1, ANO3, CA2, STXBP1, STX1B, FERMT1, ULBP1, HOXA2, KCNC2, LRRC4C, DIRAS3, TMEM100, OR4K2, CSMD3, ATP8A2, ADAMTS9, ARL4C, SNAI2, LPAR4, FAM221A, PLOD2, AK4, TMEM81, LAMB1, SPON1, C2orf66, VAV3, MAPT, ANXA2, NID1, KIF2C, BLM, CEBPD, LGALS1, GRIA1, PTPN14, PDLIM4, EPCIP, HTATIP2, MYL12A, LYZ, APOL2, SERPINF1, ARSD, SKA1, HILPDA, ADAM22, CNTN3, SATB1, BCAT1, RPL39L, MS4A4A, GRIA4, ERBB4, SNX22, CACNG3, DHRS13, FAM171B, CAMSAP3, LUM, FAM133A, CPEB3, USH1C, NMNAT2, PTGFRN, NSUN5, SGMS1, FN1, JAG1, ANGPT1, OTUD1, MMP14, PDCD4, TCAF2, ROR1, RHOJ, ATRNL1, PABPC1L, FAP, CADM3, TMEM220, CD180, SERPINH1, PMP22, ADAM19, KIF14, PPP1R15B, SPOCK2, RCAN1, HOXA3, NALF1, HOXA7, GPRC5A, RICTOR, DLL3, GDPD2, FOSL2, PLAUR, NES, SNAP91, TM4SF1, SERPINE1, SPATA6, TMEM255A, IKBIP, TAGLN2, BGN, MS4A4E, DOK6, HMOX1, ZNF727, PCDH15, CLGN, NEMP2, PSRC1, STEAP3, SEC24D, EN1, GAS2L3, FAM13C, SLC47A1, PDE2A, NTRK2, DNAJA4, CDH6, KIF20A, DAAM2, PLEKHG1, PLSCR1, BATF3, IGF2BP2, KIF5A, IGSF21, PDK1, S100A16, FSTL1, RIMS2, MCF2L2, PLP2, DCTD, NET1, TNFRSF12A, MEOX2, PDIA4, TRIP4, OPHN1, MARVELD1, RDH10, IBSP, XAF1, PDLIM1, MACROH2A2, NALCN, TRIP6, POLQ, SH3GL3, FUCA2, ZNF217, SPDYA, STIL, RANBP17, C3, MXRA5, PNPLA4, KCNN2, JUN, CACNA2D3, DUSP26, LRP2BP, ATP2B2, RANBP3L, ITGA5, MDM4, CHI3L2, CD24, ADAMTS3, GPR162, NDN, SGCD, CDCP1, COL4A2, HRH3, MMP9, SEMA4G, HP, ID4, EML5, MMP24, CDCA8, PHYHIPL, ZNF483, RGCC, CDC6, GFRA1, DLL1, SLITRK1, CHEK1, CA11, CDH18, SLC25A24, PAK5, DDB2, MT1M, MGAT4C, MAP7D3, SLC7A14, SLC25A27, SCD, MCUB, CENPV, MAST1, ZC3HAV1L, SERPING1, STAB1, GPNMB
Column: 401_2018_1821_MOESM15_ESM.xlsx-1Pos_vs_3neg_FC2_P0_05_NoAdj-Supplemental_Table_7_Comparison_of_Differential_Gene_Expression_between_5hmC_Clusters
Caption: Supplementary material 15 (XLSX 84 kb)

Genes (64): PDPN, GSAP, MXRA5, KDELR2, MYL12A, MSN, ATOH8, SEC31B, VAV3, SLC25A24, GDPD1, LDHA, FBXO17, BCAT1, CHI3L2, GREB1L, ADAM12, CMYA5, FAM20C, H4C4, GALNT13, TRIP4, PLPP4, DCTD, PHYHIPL, SEC24D, DHRS13, CALCRL, TMEM51, FKBP9, RUBCNL, NSUN7, DLL1, LRP2BP, ZC3HAV1L, PDIA4, PCDH11Y, PRPS2, CASP4, USP54, EMILIN2, DIRAS3, ARSD, ARL3, ACSS3, PCDH11X, SMOC1, QNG1, TRAF5, CHI3L1, CENPV, F3, DPYD, PDCD4, RPL39L, TOM1L1, RICTOR, MCUB, GRIK4, H3C8, NSUN5, LGALS8, ULBP1, PLOD2
Column: 401_2018_1821_MOESM15_ESM.xlsx-1Pos_vs_3neg_FC2_P0_05_Adj0_05-Supplemental_Table_7_Comparison_of_Differential_Gene_Expression_between_5hmC_Clusters
Caption: Supplementary material 15 (XLSX 84 kb)

Genes (248): FAM110B, PABPC5, PLAT, ACSS3, SLC25A24, ADAMTS3, ACAA2, HOXA7, LANCL2, SLC2A10, NIPAL2, PRPS2, OSBPL3, NOS2, FREM3, EYA4, EYA1, RLBP1, ZDHHC23, PCDH11X, POSTN, GALNT13, LCTL, CACNG2, OCIAD2, SMOC1, SPATA6L, PAM, SCG3, ERRFI1, SEC61G, HOXB3, LRRTM4, CPNE4, HSPB6, IGDCC4, FGF14, UNC79, SNAP91, SLC27A3, PDPN, HSBP1L1, CHI3L1, MYT1, EMILIN3, FERMT1, CPEB2, CDHR1, ITGA7, PTGFRN, CHI3L2, GSTM5, MYO5C, TRIP4, PNPLA4, TMEM71, IBSP, MT3, ZNF681, ST8SIA5, CD163, CSMD3, DIRAS3, PDGFA, NKAIN1, RAB34, DLC1, JAG1, CBR1, EFEMP2, DPP10, UST, OR4K2, CDH6, PDE8B, CD24, LRRC2, ASS1, TEAD2, NRXN1, MAN1C1, TMT1B, KRTAP21-1, INA, BCAT1, TIMP1, ARL4C, STAC2, OSBPL1A, ADAM19, FLNC, FAM221A, HOXA4, GDPD1, PALM2AKAP2, TEX26, PDLIM4, GRB10, VOPP1, ABCA5, LAMA2, PDZD2, ROBO2, SPRY2, SNX10, FBXO17, MDGA2, PPFIBP1, PIPOX, IGFBP2, PLP2, BRINP3, ARSD, HOXB2, PCDH11Y, TOM1L1, SPHKAP, AGMO, ECHDC2, IL13RA2, ATRNL1, CALCRL, KLRC2, SEMA3E, PDGFRA, PYGL, GLRA3, DYNLT3, SOX6, TMEFF2, CLEC5A, STAC, TC2N, PHYHIPL, PAIP2B, SERPING1, C1QL1, MIPOL1, DNER, ACACB, MCUB, GMPR, UNC5C, DLGAP1, CEP112, FUCA2, CRB1, ADGRL2, GFRA1, DSCAML1, MAOB, SCN7A, DPYD, PLAAT3, F11R, ROR1, ARC, SLC6A9, FKBP9, PLCB1, CIMAP3, RUBCNL, CMYA5, VCAN, SHD, SLC47A1, B3GLCT, MEOX2, MOG, TXLNB, RANBP17, PLPP4, AQP1, PLOD2, GGT5, PTPN14, TMEM100, SOD2, CXXC4, MET, SMIM18, MT1M, OSMR, GRIA4, FREM1, EYA2, FAM110C, SLCO5A1, GSAP, OPHN1, SNX22, CSRP1, CADM2, RHOJ, TFAP2A, HOXD10, ELOVL2, RAB33A, PTCHD1, CLGN, LATS2, MTHFD2, EN1, KCNMB4, TSHZ2, KCNJ6, COL8A1, ABCD2, TOX3, CCN4, VAV3, LGALS3, BMP2, TRIP6, DLL1, PDE1C, F3, PLPPR1, LTF, NXPH1, SPATA6, GDPD2, GREB1L, TSTD1, KCNE4, KIF16B, STEAP3, ARAP3, LRP2BP, SOX8, MSN, VIPR2, KLHL4, THSD1, HES1, GRIA2, TNFRSF19, CHL1, HYCC1, SCN3A, ADAM12, HOXA5, GAS7, FAR2, DUSP10, RIMS2, GBP1, NSUN7
Column: 401_2018_1821_MOESM15_ESM.xlsx-1Pos_vs_2Mix_FC2_P0_05_NoAdj-Supplemental_Table_7_Comparison_of_Differential_Gene_Expression_between_5hmC_Clusters
Caption: Supplementary material 15 (XLSX 84 kb)

Genes (92): BAIAP3, SLC14A1, KCNJ10, H3C7, TMEM232, CDS1, HSPB8, ETNPPL, NEFL, KCNIP3, NAP1L5, PPP1R15B, CA11, AHR, TGFBI, IFI30, ZC3HAV1L, CRACDL, PPP1R1B, TRIM59, OMD, LGI4, GPNMB, SNTA1, PCOLCE2, CADM3, MDM4, RGS22, CD180, TUBGCP3, BEX1, MAFB, PTPRR, ASPA, MXRA5, NTNG1, ADCY2, LRRC37A, VWA3A, DNAH6, FOSB, HMOX1, NDRG2, COX7A1, KCNN2, FRMPD2, DPYD, DMTN, CTSK, SLC25A27, VOPP1, SLC43A3, PTGDS, TIMELESS, SNN, ENPP5, SLC13A5, DNAAF11, TEX26, KIF2C, PRODH, MYO5C, H2BC14, STEAP2, KIAA0513, UCP2, NALF1, SLC39A12, GAS7, PROM1, NAMPT, TMEM255A, RANBP3L, CENPV, GSTT1, VSTM2A, LANCL2, ALDOC, UNC5C, FXYD1, RPL39L, ANXA2, GRIN2A, NEBL, EMX2, FAM135B, GRIA1, TRIL, CRLF1, EMILIN2, H4C4, H3C8
Column: 401_2018_1821_MOESM15_ESM.xlsx-3Neg_vs_2Mix_FC2_P0_05_NoAdj-Supplemental_Table_7_Comparison_of_Differential_Gene_Expression_between_5hmC_Clusters
Caption: Supplementary material 15 (XLSX 84 kb)

Genes (1173): HMCN1, OLIG2, GRM5, NAMPT, KIF1A, ELF4, MT1M, CLSTN2, GRIN2B, GPM6A, ARHGAP11A, NOL4, KCNB1, COLEC12, TRIM38, PLA2G5, RHOJ, CGAS, RGS22, C1QL3, SKA1, SOCS1, IGSF9B, PCDH7, IGFBP5, ANO5, STXBP5L, TPPP, RGS9, CTSK, FCGBP, NRSN1, KIF23, RGS7, CLGN, LUM, LZTS1, LIF, MELK, OR2L5, SMAGP, C2orf80, GPR174, CENPK, CLMP, GBP3, SHOX2, AURKB, ACTL6B, CYP7B1, ITGA1, NLGN3, KCNIP4, RHBDF1, PLPPR5, SLC10A4, KANK2, SCN1A, COL4A1, F2RL2, ABAT, COL6A3, CPED1, DYNLT3, DKK1, LAMC1, SORBS1, BMP5, GABRB1, IKBIP, PDGFD, SLC8A3, SRPX2, PLVAP, PEX5L, MOXD1, SOX6, PPIC, EVC, ENG, COL4A2, SCD, BCL3, PBK, GALNT13, RTN1, SNX22, H4C4, FCGR2B, S100A9, COLGALT1, CADM3, CLEC5A, HOXA1, NSUN7, GADD45A, NDST4, ELK3, FRY, RXFP1, EHD4, ZC3HAV1L, ASPHD1, HS3ST3B1, FHL3, P3H1, TEAD3, SOX8, PLOD3, HOXA3, KDELR2, CDHR1, NOTCH3, SUSD4, ZC3H12B, CDKN2C, HEY2, HOXA6, FREM3, HSF2BP, SPRY4, CPXM1, MIPOL1, FOXM1, GNG11, PMP22, LRRTM3, KLRC3, PLA2G2A, ARSJ, LGALS1, NRP1, EFEMP2, FKBP9, CELF5, LRRN1, MXI1, DNER, FLRT1, MACROH2A2, CACNG3, NETO1, KCTD16, SYP, PDLIM7, GNAO1, CDCA8, IGFBP2, GJC1, MYOF, PLAT, DIRAS3, H3C8, CEP126, TF, USP43, CNN2, IGFBP3, SLC15A2, NUDT11, POGLUT3, ANK2, NTAN1, PLP2, CHGB, HOXA4, DEPDC1, ADCY2, MCF2L2, COPZ2, MTCL3, GABRG2, GRAMD1B, LYZ, TDO2, NDC80, ROR1, ETNPPL, IL1RAP, E2F8, CA10, PHLPP1, MYT1L, TM4SF18, H1-5, CCDC178, SMC4, TMEM71, WASF3, CDKN3, LOXL2, EN1, FGF12, CACNA2D1, PYGL, CTNNA3, ABCC3, GABBR2, STXBP1, CHRNA1, PLPP4, SLITRK1, KIAA1549L, PLCL1, OR2AK2, GNAL, RYR2, DPYD, HCN2, FBN1, SLC6A1, TTK, ZYX, GGT5, MSN, SYNPO2, SPTBN2, ANKS1B, JPH3, ANXA2, EDA2R, GABRB2, PHYHIPL, RAB33A, AJAP1, ANO3, MARVELD1, DAAM2, HP, FSTL1, VIPR2, PROM1, F11R, CDC20, CRB1, SMO, CALU, NFKBIZ, NCAM2, CACNB2, MPZL2, SLC1A1, ATE1, ACSS3, OR4A5, ADGRL2, DLL3, CD93, ADGRL4, SPRY2, ACTA2, GDPD1, SOCS3, TIMP1, DDX25, FGF14, NKD1, ANKFN1, ADGRB1, GPR162, LGR5, CHODL, TRIP10, MS4A4A, ARHGAP29, MT1A, H2AC13, MFAP4, MTSS2, CTTNBP2, SLC2A10, PLXND1, ARAP3, PRTFDC1, MDFIC, SMIM18, EML5, CTNND2, SMYD2, NCAPH, CUL7, DLGAP1, PLA2R1, UNC80, ADAMTS9, PABPC1L, C1R, CRTAC1, F5, SERPINH1, IQGAP1, MYT1, GPX7, CD38, MXRA8, GPR19, CKMT1A, VEGFA, KIF18A, OLFML2A, PCDH15, LGALS3, ELAVL2, LAMA2, FZD7, HILPDA, FRRS1, CLEC2B, CDK6, TRAF5, PTPRD, PID1, B3GAT1, SLC7A14, MBNL3, MAOB, SERPINB1, PLOD2, ANTXR2, WASF1, ZNF217, COL1A2, ZNF208, GRID2, GABRA1, COL5A2, ID4, COL14A1, FOSL2, LRRC15, ASPM, FSD1, CDH10, ITGA4, COL5A1, CREB3L1, TYMS, UNC13A, CAMK1G, HSPB6, MGAT4C, IER5L, ELAVL3, ELAVL4, NRG3, FLNC, CCNA2, OR51E1, BMP2, DDB2, APLN, ICAM1, GPR3, DUSP6, TWSG1, RBFOX1, CHI3L1, OLFML3, ETV4, HOXD9, PTPRT, TSPYL4, CYTL1, PDGFRL, KIF3A, HOXA2, AMER2, LDHA, SPON1, UBAP1, MEGF11, SERPING1, KIF5C, PDIA4, CKAP2L, ADGRE2, TCEA3, ZNF483, LRRC7, DCC, TRIB2, DUSP5, COL8A1, MYO1C, ZNF727, MAPK8IP1, SACK1D, PABPC5, LRRTM2, CACNA2D3, ADAMTS1, MGP, MYBL2, NEGR1, FAM20C, MET, CACNA1E, IL2RA, BTBD17, FAM111B, DSCAM, GRID1, SLC4A10, CLVS2, LY96, TSPAN18, GALM, P2RY1, MLIP, DISP3, TRAM2, ARPP21, DNAJC6, EMCN, KCNH8, DOCK3, CXCR4, LRRC17, BSN, SLCO5A1, GBP1, TMEM154, KCNJ3, STMN2, RPS6KA6, GPR158, SQOR, PDE1A, NAP1L3, PRG4, MFAP2, SHISA7, SCG3, GLRB, CELF3, CACNA1A, FSTL5, STEAP3, RAB6B, KDELR3, SEC24D, H4C2, IGFBP4, H3C13, CNTN3, ERC2, KLF10, KIF20A, MYO1B, FAM169A, ARHGAP11B, PLEKHG1, CCN1, VAMP8, GLT8D2, SSC5D, APOBEC3C, COL6A1, SLC43A3, TMEM35A, PKIA, ANGPT1, GJB2, TUBB4A, SNAP25, CD34, TTYH3, ACTN1, PAK5, LRRC1, CDH18, ARL4C, RAPGEF4, LRP2BP, ALDOC, NES, CXCL11, CYFIP2, PIANP, FOXC1, GPX8, STIL, CTSS, SLC16A3, LRP1B, TGFB2, ST6GAL2, SERP2, GEM, MS4A4E, FAM20A, ATCAY, UST, CAVIN1, ADAMTS3, TPX2, IL1RAPL1, NRXN2, HAS2, ZNF676, NKAIN3, GRIA4, PARM1, SLAIN1, MEOX2, SYN2, TFPI, SHCBP1, LRRTM4, NXPH1, DCBLD2, DGKB, TJP2, TTYH1, HYCC1, CAMK2A, FZD1, C1QL1, ANXA5, TWIST1, FGFR1, TSPAN7, ECSCR, CPQ, RICTOR, IGF2BP3, VAV3, PLEKHA4, RDH10, SLC27A3, CDK5R1, H3C6, NKAIN2, LTF, ADGRB3, FAM133A, TMEFF2, EPHB4, EYA2, TNFRSF12A, PAIP2B, SLC39A8, GRB10, CENPE, EMILIN2, MAST1, HPSE2, UGT8, KDELR1, AQP1, PCYT1B, SVIL, NALCN, PRPS2, GREB1L, HOXD13, KLHL32, SH2D4A, CDCA7L, P3H2, H4C13, ANPEP, SERPINF1, LHFPL4, GRIK2, CPEB3, SWAP70, CLASP2, HOXA7, CFH, SERPINE1, FKBP10, PLXDC1, TEAD2, PARP12, RGR, ST8SIA5, RAB27B, SP140L, NUSAP1, TOX3, RARRES2, LRRC32, LRP4, F3, KCNQ5, ACAA2, LUZP2, ZFP36, C5AR1, DLGAP5, CD248, SOD2, FRMPD4, CALB2, PCDH11X, CENPF, OLFML2B, PRDM1, HS6ST3, TOX, RPS6KA5, RBMS1, RGS7BP, OSBPL10, HOXD10, CSMD3, EHD2, ADHFE1, RAP2A, THRA, GDF15, KCNN3, GAD2, ADAM22, PER3, EMP2, ADGRL3, IGFBP7, CFI, COL1A1, EYA4, CD44, SLC16A9, PDPN, P2RX7, KIF5A, CDK1, TMT1B, NTSR2, GLIPR1, GPR17, ERBB4, LATS2, PTPN22, HIC1, BRIP1, TMEM158, MRC2, PAK3, POLQ, ATP8A2, PXDN, USP54, CDC6, AHR, CCL2, SMOC1, DLL1, DCTD, H3C11, FAM13C, NDRG2, CDH6, PLAGL1, NECAB2, AFAP1L1, B3GALT2, CD109, MBOAT1, RANBP3L, GAS2L3, OSBPL3, JUN, SHC1, NCAM1, TREM1, CDCA2, E2F7, TOP2A, SLC17A7, SAMD9L, SCN2A, LEF1, IFITM2, TOM1L1, NID1, LIX1, CACNG2, TMEM204, CTHRC1, PLOD1, MKI67, PCP4L1, ATP1A3, RALYL, FGF13, NR2F2, PLAUR, MCUB, KIAA0040, STOX1, USH1C, GLRA3, ARK2C, FUT9, CDH20, CSMD1, CDH9, TAGLN3, ZNF804A, TPBG, KCNIP3, SBK1, TENT5A, EYA1, CADM2, PSD2, FAM43A, LRFN5, CNTFR, ADAMTS2, DLC1, ZDHHC22, RAB34, SLC25A24, ATL1, DPP6, SLC24A2, BGN, PDE2A, NID2, PLEKHH1, OCIAD2, WIPI1, ENPEP, ARSD, DYRK3, TM4SF1, SLC25A20, SPRY1, TRAM1, WDR17, P2RY12, TCEAL2, KIRREL1, OLFML1, NIBAN1, GALNT5, CCNB1, EFNB2, ELN, KLRC4-KLRK1, PDLIM4, HS3ST3A1, TAGLN2, CDH5, CCN2, IQGAP2, UACA, VWF, STC1, PPFIA2, S1PR3, HSPG2, TC2N, ENPP4, OGN, QNG1, CEP112, FBLN5, ADAM12, PCDH18, MMD2, PLS3, ITGA11, PPFIBP1, SRPX, LOX, TNC, CASP4, SYBU, CNTNAP2, PTGFRN, DIAPH3, MAP3K6, FLNA, TPM4, STX1B, HMOX1, XKR4, FREM1, ARPC1B, SLC6A17, SSTR1, ZNF681, TAGLN, TNR, THBS1, WEE1, SGIP1, LAMB2, CALCRL, SYT4, GFRA1, NEXN, GABRA4, NDN, BASP1, SEC31B, RIMS2, PHYHIP, CD63, CAMKV, ANGPTL4, TNFAIP3, BICC1, ATRNL1, ASIC1, RELN, ZNF560, DOK6, RBPMS, FRRS1L, HOXC9, PDGFRB, ABI1, WDR49, PDE7B, SLCO1A2, GNG3, SEZ6L, MOB3B, VASN, RFTN2, OPCML, SRRM4, HCN1, DTL, CMTM5, IKZF5, NCAPG, VSTM2A, SEMA3D, TSHZ2, PDIA5, PLK1, ST8SIA3, CNTNAP4, CAV1, PLPPR1, GAD1, ASCL1, LRRTM1, NKAIN1, BRINP3, ASS1, NKAIN4, PSAT1, ANXA1, EGR1, GNG12, ASPN, ITGA7, DIRAS2, SLIT1, NMNAT2, JHY, IQGAP3, FNDC3B, ISLR, HOXB3, DIPK1A, PTGER4, AK5, STMN4, CNKSR2, RAB3C, PCSK2, SLC8A2, TNFRSF1A, OMG, RCN3, SCD5, MS4A6A, HEXB, IGSF11, PPP1R1A, PTX3, SYT1, MDGA2, ACADSB, DPP4, FAP, SLC25A27, DUSP26, AFF2, SNAP91, EBF2, BTBD8, SEC61G, MCAM, HJURP, ITGA5, LRATD2, LOXL1, TRIP6, COL6A2, EMP1, SYT14, DCN, PCDH10, IGSF21, AVPR1A, TBX15, TGFB1I1, GXYLT2, RNF135, FRMD5, RRM2, NTRK2, IL1R1, ADGRA2, CELF4, DNAJC12, ACVR1C, CXCL8, COL3A1, C1RL, OLIG1, CD58, POSTN, SLC11A1, NLGN1, TSTD1, CD151, CCNB2, GABRG1, KCNH7, JAG1, ATP8A1, DOCK6, HOXB2, TES, ALCAM, FRZB, LTBP2, KDR, ADAMDEC1, KLRC2, SPATA6, LAMA4, CRHBP, SDC2, PCLO, PRLHR, PLSCR1, OR2L2, FA2H, OSMR, FBXL16, SPOCD1, KCNE4, FN1, BCAT1, SERINC5, DPP10, LAMB1, KNL1, TGFBR2, RPL39L, GRIA1, FERMT1, FANCI, SLITRK2, MYL9, SOX2, SLITRK5, IL13RA2, SYDE1, SCN3B, CXXC4, PLBD1, SH3GL3, TUBB6, VIM, CMYA5, HLF, ATP10B, DSCAML1, SPHKAP, GRIA2, COL12A1, SMIM3, ADGRV1, PDGFA, CDR2, SH3GL2, FBXO17, HOXC4, EPHB1, SEMA3E, CEBPD, TNFAIP6, ADM, MXRA5, CHI3L2, CNTN1, RNASE2, CXCL9, ANGPT2, AEBP1, SCRT1, INPP5F, OPHN1, PCOLCE, KIF14, RUNDC3A, TGFBI, ESM1, HOXA5, GABRA3, BCAN, ARFGEF3, PLAU, SLCO1C1, MMP24, NET1, CHSY1, EOGT, MMP14, TSHR, FAM171B, ITGB3, PTGDS, KHDRBS2, SORCS3, BUB1, IFI44, HTR2A, ADAM19, H3C7, FAM171A1, ITGA3, IGDCC4, MMP9, GPNMB, PLCB1, ULBP1, CASP8, ARHGAP18, SEL1L3, DCX, CSPG4, RUNX2, PPP2R2C, BEX1, PDE8B, LHFPL1, C1QA, NECAB1, FUCA2, ATP2B2, SATB1, PDLIM1, IGF2BP2, OPALIN, SKA3, TMOD2, LRRC4C, C1S, RND2, NEXMIF, NNMT, CHST9, FMOD, DGKI, PTPN14, SNAI2, CRISPLD1, SNTG1, PHACTR3, KCNC2, VSTM2B, ST8SIA4, SYN1, H2AC15, STAC, DLL4, ULBP3, EMILIN1, AQP9, BNC2, RANBP17, YAP1, OR2L8, FAM114A1, CNTNAP5, RIMS1, GABRB3, KCNN2, GSAP, THBS2, VAT1L, RAB11FIP4, ENPP1, IBSP, DCT, NEFM, PPP4R4, CD24, ZC4H2, FGF9, CDK2, IFI30, DLG2, NALF1, MAP2, CPVL, NAP1L2, ZNF25, SERPINA3, CALD1, NYAP2, AKAP6, SSTR2, SELL, GDAP1, FPR3, TNFRSF19, NPNT, SHD, FOXC2, GRIN1, KCNJ10, DUSP4, PCDH11Y, SCN3A, SERPINI1, GRIK4, MAP3K20, MYH9, REPS2, INA, SCAMP5, FAIM2, F13A1, MDK, CRYAB, KIF2C, HECW1, CCN4, MEDAG, MTMR7, MAPT, FAXC, SGMS1, KCNH1, FZD2, STAB1, UNC79, RRBP1, MYO16, CXCL10, H1-1, MMP19, GDAP1L1, XAF1, SV2B, PLEK2, CD163, NRXN1, ASXL3, LTBP1, DNM3, CKMT1B, ATP8B1, SP100, EPB41L4B, KCND2, RUBCNL, ECM2, BACE2
Column: 401_2018_1821_MOESM4_ESM.xlsx-Sheet1-Supplemental_Table_2_2-Fold_or_greater_differential_expression_between_IDH1_mutant_vs_IDH1_wild-type_cohorts_FDR_0_05
Caption: Supplementary material 4 (XLSX 83 kb)

Paper: PMC5978937 (part 2 of 2)
